Paper: PMC4274518
Source: Rummagene, which extracts columns of genes from supplementary tables. Genes are given as human symbols even where the study used another organism, and not in the table's order.

Column: srep07589.nxml--Genes
Caption: PCR was performed by using following forward and reverse primer sequences were listed in **Table 3**  Primer sequences used for evaluation of the mRNA expression18S rRNAp53Caspase8ATMBaxNOX1NOX2NOX3NOX4NOX5
Genes (6): CYBB, NOX3, NOX4, NOX1, NOX5, ATM
